Paper: PMC5068522
Gene lists read by software from the paper's tables and supplementary files (Rummagene). Names were converted to human gene symbols, whatever the organism studied; row order is not kept.

Column: zjv9693.nxml--Gene_product
Caption: BATF2 were differentially upregulated in cells infected with virus 85 compared to virus 65 (**Table 3**)  Innate immune response genes in 65 and 85 virus MDCK-infected cells85IFN-β1IL-29L (IFN-λ1)IL-28B (IFN-λ3)DDX58 (RIG-I)IFIT1IFIT2IFIT3IRGM (IFI1)IFI6GBP1GBP5GBP6TNF-αQ95LE4 (IL-6)IL-8CXCL10CCL4CCL5IRF1BATF2
Genes (12): BATF2, CCL4, CCL5, CXCL10, GBP1, GBP5, GBP6, IFI6, IFIT1, IFIT2, IFIT3, IRF1
